Paper: PMC11708014
Source: Rummagene, which extracts columns of genes from supplementary tables. Genes are given as human symbols even where the study used another organism, and not in the table's order.

Column: mbio.03124-24-s0001.pdf-3-Gene_name
Genes (6): IL15, IL6, SLC29A1, SLC29A2, SLC29A3, SLC29A4
